Paper: PMC11550360
Source: Rummagene, which extracts columns of genes from supplementary tables. Genes are given as human symbols even where the study used another organism, and not in the table's order.

Column: main.nxml-Table_1-Gene
Genes (12): ABCA13, ADCY2, CCR2, CCR8, CD40LG, GAPDH, GRM1, IL18RAP, INHBA, NPR1, P2RY13, SLCO1B3

Column: mmc1.xlsx-511_DEGs_in_BG_vs_Brown-Gene_name
Genes (299): AASS, ABCA12, ABCA13, ABCG2, ACR, ACSBG1, ADCK5, ADCY1, ADCY2, ADCY8, ADM, ADRA2A, ADRB3, AGPAT1, AKR1D1, ALDH8A1, ALPK2, ANKRD33, ANOS1, ARID3C, ARL4C, ARR3, ASB12, ASB15, ASPM, B2M, B4GALT6, BAALC, BDNF, BHLHE40, BRINP1, BTK, BTN1A1, C1R, C1S, C21orf140, C5AR1, CA10, CACNA1B, CALB2, CAPN13, CAPN3, CBY2, CCR2, CCR5, CCR6, CCR8, CD200, CD40LG, CDC20, CDKN2A, CELF3, CEP55, CFD, CH25H, CHADL, CHRNA3, CLDN8, CLEC5A, CLIC3, CNN2, CNRIP1, COL7A1, COMTD1, COPRS, CRTAC1, CRTAM, CRYBB1, CSMD2, CX3CR1, CYP4A22, DACH2, DCDC2, DEGS2, DLEC1, DMRT3, DNAH10, DNAH5, DNAJB8, DOCK3, DOK2, DPP10, DPP4, DYTN, ELF5, ELFN1, ELOVL2, EOMES, ERICH3, ERICH5, EVI5L, EXOC3L1, FAM221A, FANCA, FAT2, FEZF1, FEZF2, FGFBP1, FLNA, FNDC5, FOXG1, FOXL2, FOXN1, FSD2, FUT6, GASK1B, GHRH, GHRL, GJB3, GLDN, GLIPR1, GNA14, GNLY, GPAA1, GPER1, GPR17, GPR34, GPRIN2, GRAP2, GRIK2, GRM1, GRXCR1, GZMK, HMCN1, HMGA2, HRH1, HS3ST4, HSF2BP, HYDIN, IGDCC4, IGF1, IGSF9B, IL12RB2, IL16, IL18, IL18RAP, INHBA, INHBB, IPCEF1, IQCM, ITGA5, KCNG3, KCNU1, KCTD19, KLHL31, KLHL6, KMT2D, KREMEN1, KYNU, LAMA1, LAMP3, LAPTM5, LEFTY1, LHFPL1, LHFPL3, LIN28B, LIX1, LMO1, LRP1B, LRRTM1, LRTOMT, LY86, MAFF, MAP1A, MARCO, MATN1, MCHR1, MFNG, MIOX, MMP3, MSMP, MTNR1A, MYO16, MYO1H, MYO3B, MYOZ3, MYT1, NEGR1, NEURL2, NEUROD6, NHERF4, NKX2-3, NLGN3, NMNAT3, NOX4, NPR1, NPS, NPW, OBSCN, OBSL1, OGDHL, OMP, OPLAH, OSGEPL1, OXT, P2RY12, P2RY13, PAPPA2, PCARE, PCBP3, PCDH15, PCDHA5, PCDHAC2, PCNT, PDE1C, PFDN2, PINLYP, PKD2L1, PLA2G1B, PLA2G4F, PLD5, POPDC3, PRR33, PRR35, PSTPIP1, PSTPIP2, PTCH2, PTCHD3, PTCHD4, RAB38, RANBP3L, RASSF2, RGS6, RIMS4, RORB, RPL3L, RSPO4, RUMY1, RYR2, SATB2, SEPTIN2, SERTM1, SH2D1A, SH2D1B, SHISA6, SIM1, SLC12A5, SLC22A31, SLC24A2, SLC25A15, SLC4A10, SLC6A2, SLCO4A1, SMAD1, SMPD3, SMYD1, SNAP91, SNTG1, SOST, SOX11, SPATA22, SPATA46, SPO11, SPTLC3, SRCIN1, SSTR2, ST6GALNAC5, ST8SIA6, STMN3, SUPT16H, SUSD2, SUSD3, SV2C, SYNE1, TAGAP, TAT, TCF4, TCP11, TECRL, TENM1, TEP1, TLCD3B, TLR4, TLR7, TMEM215, TMEM243, TMEM71, TNFAIP6, TNFRSF1B, TNIP3, TNNI3K, TP53TG5, TP63, TPTE, TRAT1, TRPC5, TTC34, UPK1B, UPK3A, VIL1, VKORC1, VSIG1, VTN, WFDC1, WNT3, XKR6, ZNF804B, ZNF831, ZPBP

Column: mmc1.xlsx-68_DEGs_in_BGlow_vs_BGhigh-Gene_name
Genes (48): ABI3BP, ACP5, ADGRD2, ANKRD34C, ATP8A2, B3GNT3, CA4, CCDC175, CHL1, COL22A1, COL7A1, CRYBB1, CSTA, CYBB, DRD5, EPDR1, FBP2, FOXN1, GAS6, GPR142, GRID2, GSTA3, HAAO, HS3ST5, IL18RAP, IL22RA2, KCNK18, KIT, MAL, MYT1, NLGN1, NPR1, OBSCN, OLAH, OPLAH, OPRM1, PAPPA2, PDZRN4, PKD1L2, PLCXD3, QPCT, RNF157, ROBO2, SLC24A4, SPOCK3, SYPL1, TEP1, ZNF804A

Column: mmc2.xlsx-Cyto_node_in_BG_vs_Brown-Gene_name
Genes (31): ABCA12, ABCA13, ABCG2, ADCY2, ADCY8, ADM, CACNA1B, CCR2, CCR5, CCR6, CCR8, CD40LG, CH25H, CHRNA3, CX3CR1, GRIK2, GRM1, HRH1, IGF1, IL12RB2, IL16, IL18, IL18RAP, INHBA, INHBB, KCNU1, P2RY13, PDE1C, PLA2G1B, PLA2G4F, RYR2
